Gene lists read by software from the paper's tables and supplementary files (Rummagene). Names were converted to human gene symbols, whatever the organism studied; row order is not kept.

Genes (7): BRAF, FANCA, IL7R, MLLT6, PMS2, PTEN, RET
Column: v1.xml-Table_1-Gene

Paper: PMC5412509
